Paper: PMC9385264 (part 2 of 2)
Gene lists read by software from the paper's tables and supplementary files (Rummagene). Names were converted to human gene symbols, whatever the organism studied; row order is not kept.

Column: NIHMS1828071-supplement-8.xlsx-AR-gene_symbol
Caption: TFs that showed female-biased expression, most of which have been associated with pro-apoptotic function (**Table S9**)
Genes (1951): CNGA3, CYSTM1, HSBP1, NUSAP1, OGT, TXNDC15, RPAIN, HEXD, PPP2R2C, CPEB2, HES1, SGCB, TRIP4, FNDC5, UNC13D, MRPL44, CTBS, TRAPPC11, GXYLT2, RTEL1, RNASEH2B, DYM, GRIK1, MITF, NUDT13, CABP4, ADGRF5, GPSM1, AMBRA1, VWCE, PUSL1, ELOVL6, ACCS, ASB10, PLEKHH3, UTP3, MRPS17, CCDC86, ZBTB2, LITAFD, NOL11, OCSTAMP, GPC5, HYPK, NFAM1, INSIG2, NHSL2, TARDBP, C1QB, LASP1, ABCA1, IDS, MC1R, KASH5, ALMS1, CD99, BAMBI, PRG4, PPARG, MED19, HMCN2, NDUFB7, RBMX2, HNF1A, CDPF1, SLC26A1, SNX20, BMS1, HSPH1, IL18, SORBS3, TNFRSF8, VRK2, STEAP3, MED30, CMSS1, SAXO1, PCLAF, HSPA5, LRRC8B, NAA80, CCSAP, DNAH17, ADAMTSL5, ENO4, MELTF, DACT1, ATPAF1, NFU1, DTD1, CPA2, ADRB3, GLIS1, TMEM69, TAFA3, LMLN, CAPZB, LRPPRC, TET1, FKBP4, GLRA3, GCNT4, TBX20, CDK5RAP1, UQCRH, FANCF, CCDC63, NUDT8, KLHL11, CRISPLD2, GPM6A, DDX43, TRIM63, CEP97, RPL29, SRI, SLC37A4, MTMR8, AQP4, F3, COL24A1, RPRD1B, TMTC2, CXXC5, MAP10, APBA1, KIZ, BROX, CPSF6, KCTD20, TRMT10A, P4HTM, SSBP1, BUB3, SLC60A2, POU2AF3, MKNK2, MARCHF11, CHRD, BCLAF1, NAA38, WNT8A, TSHR, GYS2, TDRD9, SEMA6A, YIPF1, CSF3R, TMEM121B, EMP2, YPEL4, FAF2, SMC4, NRDE2, HOMER1, CNTD1, TBP, RABGAP1, EREG, LGALS3, PDE10A, CASP3, GJD3, CAVIN2, GCN1, LRRC39, NEFH, NPLOC4, TMEM35B, MAN1C1, FBXL20, POLR1C, SLC13A1, ACSS1, SWI5, CABP2, CACTIN, PUM2, RAB5IF, RAP1GAP, ASB4, ZFAND2A, CBFB, MED22, TRIM71, TMEM47, KCTD18, CYREN, HELT, MCM6, FMNL2, EVX2, CASTOR2, MGRN1, YLPM1, QTMAN, STARD4, OTOP3, NFS1, SLC39A10, CHEK1, DTX1, ZPR1, UPP1, VDAC3, SLC25A43, JAM3, RASGRF2, SUSD4, DICER1, NCKAP1, HORMAD2, GJA4, TMUB2, CD24, CIT, ALDH7A1, SWAP70, TJAP1, LGMN, RTN4RL1, AUH, RARRES1, SH3BP4, CCDC62, GRTP1, QTRT2, YIPF3, IBSP, DUSP12, CRYBG2, FOCAD, NOS3, GATAD1, TSPAN10, THOC3, TRAM1, P2RY4, YIPF4, RIOK2, MCFD2, PITPNB, NAA30, IFT25, MAMDC2, TRAPPC13, DCLRE1B, SPEG, HIPK1, OPLAH, CCDC171, RNF135, WDR7, MPV17, NOC3L, CNDP2, TRPM3, ATOSB, HABP4, P2RY13, SMOX, SLC25A1, RBM24, SLC25A22, AIF1L, FAXDC2, ANGEL2, SNX1, ENPP1, ALDH5A1, NHS, SPINK5, UAP1, MYCL, XPC, KPNA1, HELZ, WDR75, SPIRE2, CCDC27, IFI35, NKRF, DCTD, SLC39A6, MAPT, ACVR1, GNAT1, SMARCB1, APBB1IP, CACNA1H, SNAI1, GTPBP8, PCOLCE, ADORA1, RASL12, PRRT1B, NUP58, EPN3, IMMP2L, SLC25A25, COQ6, TENT2, FEZ1, TNNT3, PSMB1, VPS4A, TXNIP, TSN, SPCS3, CAPN3, ITPR2, CCN6, HSP90AB1, SMDT1, CTNNB1, TPR, FBN3, CTNND1, TMCC2, FGF22, PRLH, TATDN1, GINS2, LPGAT1, PWWP2B, SLC7A13, ZNF76, SLC39A5, SPC25, BBS9, BTBD18, UXT, PHF21A, ZCCHC14, FAM221A, UBXN2B, FETUB, KTN1, VIPAS39, NOX4, CAMK2N1, NR2E3, PRXL2A, RYBP, SEPTIN3, TMEM41B, NALF1, AEBP1, RGS4, TRMT9B, RAP2A, ORC1, TERT, PSEN2, UAP1L1, PDE3A, TMSB15B, DISC1, EEIG1, DOK3, NMS, INTS11, SETD5, AP4B1, TGFBI, LHX3, ACADS, NYX, VMA22, SLC16A7, EGFL6, VPS33A, PPP1R35, IL17RC, GRID1, LCP1, CPEB1, PCF11, PHF6, CHRNG, SMIM24, TCEA2, RPL31, ALDH16A1, SYTL5, CALCB, EFNA1, MRPS30, GPRC5B, CDC42EP3, AIFM3, SET, LYN, DFFA, E2F6, DHDH, TEF, HMGN5, ZBTB42, FSTL4, COMT, RASSF1, NPTX2, UROS, ATP5F1A, GFAP, LPXN, CCDC66, TMEM80, NKPD1, CCDC142, PTPRK, RAB24, SNPH, DNAJC13, CFAP43, SIMC1, PIK3IP1, UCP3, CLN5, SLC4A11, YDJC, TNRC6A, RFTN1, SELENOP, CLYBL, ZBTB7A, NPM2, ARHGAP22, ATP5MJ, PRR35, PAPPA2, CHST8, ADGRG1, HOXB2, OTOL1, INTS7, IL15RA, RSPO4, PLCL1, QSOX1, NET1, SLC23A1, ZNF830, LMX1B, FZD7, FABP3, COMMD9, VCAM1, TIMELESS, CPQ, HJURP, ACAD9, MYEF2, GALNT7, FTO, STIL, CLIC5, MCF2L, FOXK2, MADD, SLC16A6, PIGX, USP36, PDE6B, MYCBP2, ARMC2, OSBPL10, IGBP1, NUDT9, PAOX, NHSL1, SGTA, GPR85, DHRS7B, HPS6, ARSJ, ERN2, POMT2, ZDHHC17, MRPS35, EIF2B3, FBXO15, AKAP8, P2RY6, VSTM5, ARPC5, CFAP73, PANX1, TTC13, CDA, RGS10, RASSF8, CDCP2, FSD1L, SLC5A1, DDX31, NCLN, POLR3C, HDAC11, PDGFB, SLC35F2, CRIPT, BCAN, TCERG1L, PLCH2, PARVB, DPT, NRG2, GFRAL, EBI3, ATP5MF, SIL1, NTN4, SELENOT, KYAT1, AGTR2, REXO4, CTRL, OIP5, IDH2, UTRN, SMIM32, MEX3A, MISP, AK8, FNIP2, EPS8L2, SCRN2, GEMIN6, KIF20A, EHD4, TNFSF10, GOLT1A, AFTPH, PDS5B, SACK1C, RPL24, BCCIP, CDS1, ACER3, RASA2, GGT1, ZZEF1, MTNR1B, PPP1R3G, ACTL10, PITX1, CCDC28A, SCNN1A, OTULINL, SNTA1, COL20A1, OPRL1, FBXO8, FAM237A, EXOC3, SPATA18, ITPRIP, IMPA2, MCRIP1, ISG20L2, PLEKHA2, RIPOR3, CLNK, DNAJB13, CTDP1, ONECUT2, YME1L1, TMEM52, MPP1, HSDL2, ELOVL2, TTC19, CDIP1, KCNC4, MYBPC1, CTXN2, PEX14, SARS1, PRKD1, OSTN, GNG3, ZDHHC7, CENPM, BAG1, KLHL29, LRRC61, RC3H2, CCDC191, GZF1, C1QTNF2, PHF19, PPP2R3A, IPMK, UBA5, MT-CO1, OTOA, MORN3, GIPC1, UNC45B, COG2, DRD5, SMC5, GPR18, LZTS3, BORCS8, NUP210, TTI1, SLC4A10, NPC1, NRXN3, TMEM267, ADAP1, API5, COL27A1, TNNT2, SSPN, STMN3, LRRC42, TOMM7, EDN2, HOXB4, NSUN4, KNL1, ARL13A, CPNE9, SENP1, DAZAP1, GALR3, ZNF365, FAM20C, BICDL1, MRPL51, CTTN, NCALD, SLC12A9, NUP133, FUS, SLC25A46, MRRF, PROSER2, GCH1, IFT38, MAP2K1, PHF5A, PUM1, AGBL1, MLX, TRIM46, ABCC10, ERO1B, WDR55, ZNF207, MIXL1, ALPL, GPBP1, HDHD5, PDZK1IP1, NPHP4, GRXCR1, FBXO42, TXNDC9, TLK1, LBH, RGS20, GTF2A2, EMCN, TACC3, UGDH, NEK9, IDH1, PABPC4, AMIGO1, PIF1, SEZ6L, DNAJC5G, TIRAP, STX11, TMEM254, TNFSF13B, TFAP2D, MRPL58, PSMB2, AKAP17A, PPL, NINJ1, DYNC1LI2, SCLY, TPRG1L, ADA2, TIMP3, CENPL, BRD3OS, ZFHX3, B3GALT1, MGST3, SSTR1, TENT5D, APBB2, CCDC61, EXOC2, BRINP2, USP1, PLEKHG1, CCDC30, PTPRO, SAMD3, OLFM1, TRPM2, ZNF438, EPDR1, MANBAL, LIF, NSG2, TMEM132E, HSPA9, RFXANK, SEC61A1, CFAP298, KMT2A, FHOD1, CAV1, HOGA1, CNTFR, KRT222, GAL, CDAN1, NIFK, PPT2, FNDC4, GRAMD1C, AMMECR1L, GAB2, SRSF7, DDX18, SMG8, NEK2, RGS7, PDE12, DDN, ATP6AP1, MICALL2, MACC1, FAM184B, LGI2, KLF7, DGKZ, PWWP2A, TMEM131, DCBLD2, WDR35, NAGLU, RPS6KC1, MAT2A, ALG3, BIN2, GRIFIN, RAX, DOCK1, ABCC8, C9orf72, THAP11, NCF2, SLC27A4, TRIM14, ARPC1B, COMMD3, SLC66A3, NDUFA8, NT5DC2, UBXN7, STARD3NL, PEX5, SKOR1, TNS1, DPH1, ANO6, ALS2CL, URI1, ALDH1A3, RAMP3, S100B, CARF, SPON1, UBE2R2, KIT, CSTB, GTF3C2, AFG3L2, CITED4, COMMD1, SUDS3, ZMIZ2, PLXNA2, HTR2C, GPX2, SOX21, USP47, IKZF3, KCNE4, EXOG, PERCC1, ODF1, TMEM40, ZRSR2, DENND4B, TMX2, RD3L, PRMT7, PRG2, ACOT7, QRSL1, CNOT8, PDIK1L, TMEM272, S1PR3, ODR4, ADAMTS13, MORN5, XCR1, PRKAA2, BRICD5, USP50, BAG3, HOXA3, KIAA1958, COL21A1, SLC12A3, FANCG, CAT, DARS2, TWSG1, TACR3, SOAT1, NCBP3, SLC4A1, TAGLN2, PDCD6, SAYSD1, DHRS9, PPP1R12A, NIBAN2, ROBO3, GLUL, RABGEF1, SLC17A7, SPTLC1, FAM114A1, ACHE, MRPL23, EXTL1, GPR50, PCDH1, CACFD1, SYT14, MAP7D1, METTL3, VIT, PSD3, FGF12, P2RY14, LHFPL5, NOP56, GABRA1, SPTB, SLC30A3, DERL1, MANSC4, GRK3, SEL1L3, VPS37A, SLC38A12, COMMD2, TCAF2, ARV1, ADGRL4, TADA2B, RPS6, CCM2, STT3A, KAT7, PPFIA1, OBSL1, RBM25, TP73, ARHGAP36, SPG7, RRAD, MYT1, ATAD2B, CNEP1R1, TPM1, SLC30A9, PTCD1, ARAP3, MYO1A, DIO2, CNNM1, OVCA2, TMEM200B, TRIM23, ZC3H14, GPR39, TBCEL, CPT1B, CORO1B, RASEF, ARFRP1, CCDC71L, TP53INP1, EIF3H, NLGN4X, GPR82, ENC1, ATG7, ANXA10, SLC6A12, THNSL2, RNF123, SLC35B1, NSMCE4A, PEX3, WWC2, PARD6A, ENTREP3, SRD5A1, LCP2, MEPCE, CHPF, FNDC11, COXFA4L2, KLF12, RNF13, MPZ, TNS4, AQP9, SPINK4, MAPKAPK2, LMBR1L, PTPRC, BARX1, HYKK, SERPINF2, DDC, RPL23, ERCC8, MYO1F, ETV7, CDC16, CEL, SPG11, ERCC5, GPRC5C, RNF145, PLCD4, PEAR1, COMMD10, ADRA1B, MSS51, ACAD11, IL2RG, KIF2A, ABCB8, ITSN1, NR2C1, TXNL1, ESRP1, MRPS22, ZDHHC16, ZBTB46, FRMD4B, PRKAB2, ADO, RAB11FIP2, MBTPS2, RIC8B, IKZF5, CEP131, TM2D3, COG7, GSAP, ANKRD27, UBE2F, MYL9, TNFRSF21, IMP4, CLTRN, OAT, SNAI2, AHCYL2, DKK2, AP5S1, PPP1R3E, GLYR1, MRPL24, CCDC34, ADAMTSL2, TMEM185A, RPH3A, TMUB1, MIEF2, EFHD2, BRPF1, DEGS2, TPM2, GNA12, LPCAT1, HIC1, ZGPAT, ARHGEF16, SON, MTG1, DDI2, AHSA1, TMEM175, MYO7B, SKP2, SLC7A9, BTG2, HTATSF1, SLC16A12, MKRN1, MPHOSPH10, YEATS4, NLN, SEPSECS, RNF216, DAW1, PBDC1, IL22RA1, PRPF40A, HSBP1L1, GALNT11, CCNY, SRP9, NAIF1, ARPC5L, HECTD2, SLC33A1, HSPA14, FGD4, SLC34A2, SEC14L5, BRMS1L, ETFDH, LGR5, HARBI1, ODAD4, ASXL3, GTF3C4, ATP5PO, ACOX2, GRB7, ARHGAP25, FANCC, KIF1B, PGM2L1, SMN1, NHERF2, SLC27A3, HMGCS2, RASAL2, HAPLN2, MBNL3, DHCR24, PLXDC2, PDE6G, RASAL1, ARMH3, NMB, REXO5, VWA8, GNAI2, RAB36, NUDT15, GDF6, BICD2, STX18, TEX264, VPS33B, UBE4B, CASR, DNASE2B, UBE2G1, SUCNR1, RAD51D, ZMAT2, DTNA, ADAP2, KLHL5, COPB1, RAB33A, ALG8, CCNE2, GKN2, EDNRB, ZNRF3, YIF1B, FAM168A, MTRF1L, MRPS28, RAD54L, HEXB, LPL, LMO7, MTMR10, ARL6IP4, OCLN, KLHL36, EDEM3, PCOLCE2, BRF1, LDB1, SNX16, PREPL, RTKN2, MSL1, RFC1, SLC30A4, KLHL24, MTG2, TLN1, C7, TRAF6, REPS2, ABTB2, SLC29A3, POLR3B, METTL16, SSBP2, TMEM98, DNAJC25, MYO15A, LRRC3C, NCKAP5, ASPSCR1, RGR, ADHFE1, ATRAID, TIFA, C2CD4C, CHRAC1, CASKIN1, PTS, G6PC1, TMEM61, CBX3, OPTN, UBAP2, MRPL48, RSKR, MC3R, PCDH18, HSD11B2, STARD8, RGSL1, NT5DC3, NUP153, RNF114, RBL1, ZFAND1, MYO1H, HIC2, LGALS8, CDC37, EDARADD, SCRN3, CREB3L4, BOLA1, UCHL3, KHDRBS2, MMADHC, GJA5, AOPEP, IL23A, FAM184A, AGRP, SLC16A10, IKZF2, CLDN19, CXADR, RPS11, KRTCAP2, CDK9, RPL7L1, KIF6, TENT4B, RBM20, SRRM4, MANF, CBARP, TUBB6, CALHM1, TRMT61A, RILPL2, HIBADH, SLC6A1, DNAH8, SHISA4, FBXO47, ZPLD1, TMEM54, CX3CL1, IFFO2, KLHDC4, SRGAP1, ARFGAP3, ERI2, ZBTB8A, NRBF2, TRIB1, CUL1, BTF3L4, CHD5, USP54, RHBDD2, PARM1, COPA, VAMP8, DTHD1, TOR3A, SLC8A1, RIPPLY1, UNC93B1, RORA, B3GAT1, GAPVD1, COBLL1, PLBD1, OGG1, ELMO2, IMPG1, GTF2E2, BHLHA9, OPTC, CDH7, MRPL38, CEP44, NDUFA13, DYNC2I2, BATF, TNFRSF6B, LFNG, ZBTB16, TMEM106B, KMT5B, SDF2L1, THOP1, HHATL, MTPAP, TACC1, MBD4, AIP, SYPL2, DNAAF6, HAX1, GBF1, OTX2, RUFY4, RAG2, RPL13A, RBM15, PRSS35, AXIN1, ITGA8, CRYZL1, FAM162A, PLA2G1B, PYCR3, TMEM255A, ATP5MG, MRPL36, KIFAP3, TTC7A, DNTTIP1, POLR2H, DIPK2A, NFKBIA, CCDC126, LDLRAD1, MCF2L2, TMEM233, SLC16A1, ACTN1, SMAP1, SAAL1, RAB33B, ASXL1, HAGH, EEF2, GDE1, EXPH5, PSMA4, ZBTB6, PDE4DIP, IL17B, MIDEAS, LRIG3, STK3, MRPL22, RBM43, EDA2R, CLPTM1L, ALDOB, SV2B, SIRAL1, GRHL1, LIG3, ZFPM2, FAAH2, DCAF17, POU1F1, GRINA, IFT172, CPD, DNAJC3, GLMP, CFAP144, PAN2, FBXO40, RWDD1, PTPN1, CPSF4, SYCP2, LEO1, TPK1, EPS8L3, LEAP2, DAAM1, PIGO, UBE3C, SYTL4, ECE1, FGF6, PDSS1, ABCB10, WDSUB1, KDM5A, DIAPH2, NAT9, PDE2A, HERC3, RAB3GAP2, WSCD2, MYO5B, CCDC149, DLD, MED13, MAP2, TEX9, GPLD1, TMX4, CLDN34, APOB, CNOT7, GIT2, RMC1, GBE1, PARP16, COLGALT2, NEK8, ADD2, NAP1L4, EIF2AK1, PIKFYVE, CAMK1, NUP88, CMAS, PDLIM7, IFT80, PTPN9, PLCB1, CALHM3, KIF18A, SMIM12, RHBG, TMEM170A, HDGFL2, SH3RF2, CEPT1, RPF1, TOP3B, PRPF38A, PAAF1, PPA1, TALDO1, SPAM1, ZNF804B, PRKAG3, GPATCH2, ADAMTS8, CHMP6, FOXS1, CASQ2, DHDDS, DMBX1, DACT2, MXD3, NCOA1, NR1D1, NUF2, ACACB, FAM91A1, PPP1R7, PALLD, CDC34, RHOC, ZPBP2, FHIP2A, SFT2D1, DHX8, ITPR3, FARP2, OXTR, DTL, SETDB1, CIAO2A, CD109, NDUFC1, GOLGA5, ITM2A, LYRM4, TNPO3, TIPARP, ANKRD13A, IVNS1ABP, FAM161B, RPL10A, RADIL, IGSF3, TBC1D9, SLC20A2, IGFBP1, CACNA1E, TMEM121, TPH1, TBX10, NECAP1, DPH6, TRAF3IP2, GAS2L2, HDX, IL2RB, EPHX1, FBL, NEURL1, SLC12A7, STAT2, ADARB1, INO80B, WASHC5, PTP4A1, DMTF1, ALPK1, CHTF8, MEGF10, ASB11, N4BP3, SDCBP2, HOXB1, MED12, NDUFA5, RNF222, ABHD5, AGPAT4, RBL2, FASLG, ASB13, LRRTM1, XRCC5, PLEKHB1, WDR73, ZFAND3, UNC119B, ATOH1, REV1, MASTL, EMILIN2, NUDT12, ARFGEF2, ANKRD35, COLGALT1, PUS3, LINGO1, LSM3, KCNH4, PCYOX1L, TMEM125, RNF141, PHRF1, AK5, RXFP3, CAMKMT, CFAP206, RPL37A, POLB, ADAR, NHLRC1, CRIP2, BAX, NEUROG2, SDSL, FARS2, CERS4, LMOD3, DUSP15, ECPAS, EAPP, PRPF8, GZMA, CARD10, CSMD1, NPBWR1, CREB3, SIAH2, ALOX5AP, CRIP1, NTMT2, ANTXRL, NT5M, NFE2L3, KMO, ATXN1, SPX, HMGN2, PLIN1, EIF3F, GSTK1, CETN3, RBPMS2, HABP2, PTGDR, INPP5E, ING1, ZSWIM7, SNRPA, FAM149B1, FBXL14, SLC25A3, ACER2, IP6K3, PIGS, SLC25A38, FAM171A2, PCNX1, SMAGP, CHAF1A, APOH, SLC45A4, HACD4, COTL1, NCOA4, ARRDC4, IGF2, CCDC92B, ASIC3, CARS2, OTULIN, SPI1, PDE6D, SLC25A32, LAG3, LARGE1, BMF, ALG2, WDFY4, PLCD1, CAMK2A, AGMAT, ACADSB, ADGRF4, LYPLAL1, ZDHHC5, PIGQ, OGDHL, SBF2, ASB5, CLDND1, MPEG1, ARMC7, COL15A1, U2AF1, ITPK1, INHA, HOXA13, CALB2, CIRSR, RPL7A, MFAP5, SLC2A2, MFAP1, ZMYND11, NSMCE2, ADAMTSL1, KHDRBS1, AQP10, L3MBTL2, SC5D, PLCD3, DACH2, KCNIP2, ISCA2, FRRS1L, AJAP1, PSMD11, MYOCD, NXNL1, TRPC1, KCNF1, AKAP11, MTMR14, GNPDA1, DEAF1, ACSF3, ABCB11, GPR142, HTR1A, ARL2BP, EPHA5, CD6, PROS1, MAP1LC3B, PDCD2, PAX6, IL21R, S100A16, FADS6, BOLA2B, SLC26A7, RPRML, KCNAB2, RDH10, CLEC19A, SPATA2, IDI1, NDUFB1, TNFSF4, N4BP2L1, HERC4, ROMO1, CYTH4, NAA35, ACO2, ABCE1, RASGRP3, CCNT1, BCO1, CNN2, CPNE7, EDNRA, GTF2F2, NIPA2, CCP110, MIOX, NLRX1, MRPL16, NEMP2, SLC6A8, AHSG, STAP2, MAGI1, GALK2, NXPH2, LACC1, GPBP1L1, FBXL18, SLC7A6OS, PINX1, CENPV, CRYBB3, CDX2, METTL8, PLPP4, ZBTB24, BTBD7, ADSS2, ENTPD8, KLHL26, CTNND2, PODN, EXT2, PSMC1, ST6GALNAC1, PPP6C, PARP10, TRIM54, PLIN2, GNMT, JTB, MSL3, EEF1AKMT4, RAB12, KLHL7, MRPL42, CFDP1, UTP4, SH3GLB2, CTLA4, LARP6, CDYL, PITPNA, RNH1, BHLHE23, SNRPD1, PPP1R12B, ACOD1, FBLN7, CLGN, CMPK1, SLC50A1, THUMPD2, GAS7, DOT1L, SELE, SMARCA5, WDTC1, P2RX1, ZDHHC12, ALKBH3, SUCO, APPL2, SLC35E3, USP42, SNRPB, PEX10, LDLRAP1, QSER1, ELAPOR2, G6PC2, PNPLA2, GADL1, ERGIC1, MTHFD1, SAMD12, MAB21L4, UFC1, UQCR11, WDR26, TULP1, ABHD6, STK11IP, IFRD2, S100P, PKD1, CHCHD10, SORCS1, PGPEP1L, SLC30A10, THBS1, BSND, TSTD3P, TPRKB, EXOC5, IPCEF1, PPIL2, RNF44, METTL1, ABHD12, RNF24, UBTD2, MIPEP, IGFALS, BTG4, GPR141, PDCD6IP, TMEM60, MAP7, AMPD2, FTCD, PCM1, LRRC57, SPATA17, APBB1, DIO1, INSYN1, CERCAM, NEIL1, PHTF2, KIAA1755, FBXO2, C2CD2, DNAJC17, SLC35A4, ZNF593, CD93, GPRIN1, MGMT, PASD1, IGDCC3, MMACHC, TXNDC12, RTN4IP1, ELL, CAPRIN1, TXNL4A, DET1, NPRL3, ATP8B3, RAB11FIP5, BZW1, TMOD2, NKX2-5, IL10RA, IL18R1, LSM6, AP3M1, DCAF13, CLUH, WDR74, TSPAN8, ZBTB43, DNAJC16, NID1, COL6A2, SLC9B2, RASL10B, ANAPC7, C1QTNF7, SSX2IP, PLEKHA6, DENND2C, ETV1, DLX3, OSBPL6, CNKSR1, PKP2, MOGS, TP53BP1, ZNF236, RPS20, MARCHF6, ESPN, GALNT16, GNAO1, NCF4, PIGF, NECTIN1, TMEM184A, ABHD15, CBY1, CRACR2B, GALNT6, FGR, TAF6L, IFT27, DOK4, TMEM119, UBXN4, ZFAND6, SMPD1, CLEC3B, ECI1, METAP1D, PHKA1, MRPS6, YAE1, FAM131A, RFK, IRX4, ACVR2A, CEND1, FBXO4, PIGH, SOX7, TM4SF19, ILDR2, SPRY2, KCNK12, FXR1, TTC32, KIAA1210, CSF1R, MYMK, NPFFR2, SRP72, CXXC1, TBX1, CLDN10, VSX2, ZBTB41, FAXC, SERHL2, TRNAU1AP, MANSC1, HADHB, CARTPT, ZBTB11, PDK1, SEC61B, PIH1D1, GOLGA2, HERC2, CEBPB, MIF4GD, WEE1, PIGV, SEPTIN8, AP5M1, SLC7A1, CHMP5, ATP6V0E1, PEF1, CCDC172, PBK, AMZ1, ROR1, TSSC4, ARHGAP20, MICOS10, SEC13, SPINT1, CCL28, KLHL25, SH2D3C, CRH, AP2M1, SHLD3, DNAH12, ARL13B, PHF24, CFAP36, TMEM161B, KLHL41, MAPKAPK5, SLC41A2, UCN3, SOWAHB, CCKBR, ZNF644, ELAVL1, PPP4R3B, PGAP1, MRM2, IFT122, FPGS, RAB7B, MAN2A2, COQ2, TMEM168, ACTA2, DCLK3, NRP2, F2RL1, FRAS1, LANCL3, CHID1, NUDT7, TRIM32, PROZ, RASSF10

Column: NIHMS1828071-supplement-3.xlsx-W-Z_pairs-Gene_name
Caption: both the Z and the W chromosomes (n = 58; see W:Z pairs on **Table S3**)
Genes (39): UBE2R2, GOLPH3, FEM1C, CKMT2, HINT1, ARRDC3, ATP5F1A, MIER3, RPL17, SPIN1, SMAD4, CHD1, SUB1, ZBTB35, BTF3, ZFR, RASA1, KIF2A, UBAP2, SLC25A51, MAP1B, CDC37L1, PAIP1, GNAQ, SREK1, ZSWIM6, NIPBL, HNRNPK, RFX3, RPL37, SMAD2, ZFAND5, KGD4, FCHO2, PRKAA1, TNPO1, KCMF1, VCP, SNX18

Column: NIHMS1828071-supplement-3.xlsx-curation_info-Gene_name
Caption: both the Z and the W chromosomes (n = 58; see W:Z pairs on **Table S3**)
Genes (39): HINT1, SNX18, UBE2R2, KCMF1, FEM1C, KIF2A, PRKAA1, PAIP1, SLC25A51, BTF3, ZBTB35, SREK1, CDC37L1, UBAP2, FCHO2, NIPBL, HNRNPK, RASA1, GOLPH3, ZFAND5, ATP5F1A, KGD4, ZFR, VCP, ZSWIM6, GNAQ, SMAD2, RFX3, MIER3, RPL37, SMAD4, SPIN1, RPL17, ARRDC3, CKMT2, MAP1B, CENPA, SUB1, TNPO1

Column: NIHMS1828071-supplement-7.xlsx-Transcription_factors-gene
Caption: the zebra finch gene descriptions revealed substantial sets of related sex-biased and developmental DEGs (**Table S8**)
Genes (195): NR2F1, MAF, RRN3, ZBTB7C, PROX1, HLF, FOXO3, RFX3, HIVEP2, ZC3H6, MEF2A, SUPT20H, BCL11A, TCF25, GTF2E1, PAX6, MYCN, NR3C2, MEF2D, ZBTB25, NEUROD2, SOX7, BBX, MAFK, ZBTB7A, SOX8, ETV4, KLF4, MLXIP, PCGF6, THRB, HES5, CTCF, REST, BCLAF1, ZNF281, FOS, ZHX2, HEYL, TARDBP, ZHX3, BDP1, ZFHX3, HNRNPAB, JUN, NEUROD1, TBR1, PBXIP1, TCF24, KLF11, ELF1, TFB2M, TCF12, KLF10, PBX1, PKNOX1, TCF20, SOX11, ESRRB, HIC1, GTF2H5, TUB, EGR4, HBP1, ZNF236, SP3, CLOCK, SOX4, SP9, SIX2, RORA, PHTF2, SOX5, CSRNP3, RFX2, ST18, FOXK1, ZNF148, NACC2, FLI1, MITF, HES4, GTF2H2, HEY2, NR3C1, ZNF704, SOX2, SP4, SOX6, FOXD1, CARF, GTF2A1, ARNT2, LMO4, RFX5, SOX10, POU3F4, USF3, TEAD4, FOXK2, HEY1, ZNF821, NFATC1, TSC22D3, SOX12, MYT1L, ATF4, GTF2H3, DMTF1, GTF2IRD1, HIF1A, GATA2, KLF12, LHX6, IKZF3, POU6F2, RXRA, RUNX1, MRTFA, DMRT2, ELK4, NR2F2, NFIL3, E2F4, MAFB, MNT, SRF, ATF7IP, NKX2-8, SP5, STAT6, NFATC3, ATF2, IKZF2, BPTF, ZNF217, EGR1, NFIA, ETV5, FOXE1, CREB1, ZNF710, YY1, BHLHE40, SALL1, E2F6, FOXP2, GTF3C1, FOXF2, ERG, JUND, CSRNP1, SIN3A, NFIC, ZBTB38, ELF2, LEF1, E2F3, NFX1, EBF3, NOLC1, BCL6, NFE2L2, BTF3, GTF2B, RFX7, ASCL1, TRPS1, CTNNB1, MLLT11, TEF, BACH2, GTF2F2, SOX18, NFYC, GTF3C3, ZHX1, RELB, GTF3C6, PBX3, KLF3, HIVEP3, NFE2L3, POU2F1, CNOT8, SMAD2, NKX2-1, ZNF366, NKX6-2, KLF9, UBTF, HNF4A, RBPJ, TCF4, AR

Column: NIHMS1828071-supplement-7.xlsx-Apoptosis_regulators-gene
Caption: the zebra finch gene descriptions revealed substantial sets of related sex-biased and developmental DEGs (**Table S8**)
Genes (30): DAD1, DAPK3, PPP1R13B, EVA1A, EDARADD, TP53BP2, CAAP1, PDCD10, DAPK2, BFAR, AVEN, CCAR1, CFLAR, PDCD6, PDCD11, DAPK1, MADD, FAS, BID, LMTK1, BOK, PDCD6IP, DDIAS, ANKDD1A, SIVA1, NIBAN1, PAWR, ECSCR, NIBAN2, DIDO1

Column: NIHMS1828071-supplement-7.xlsx-Growth_factors-gene
Caption: the zebra finch gene descriptions revealed substantial sets of related sex-biased and developmental DEGs (**Table S8**)
Genes (63): IGF1R, EGR4, EPS15L1, IGF2, TGFB3, MYDGF, EGFL7, FGF8, BDNF, GPRIN3, FGF14, OGFR, CNTFR, TGFBR2, NENF, TGFBR3, GAS1, GAP43, PDGFB, HDGFL3, EGR1, GDNF, NTRK3, MEGF10, DNER, GHSR, IGFBP7, GPRIN1, FGF12, RERGL, EGFL6, PDGFRA, IGF2BP2, GAS7, NGF, GAS6, NDP, KDR, FGFR2, FGFR3, GAS2, IGF2BP3, PDGFD, NDNF, ING4, FLT1, PDGFA, IGFBP5, HDGF, GHR, FGF2, FGFR1, FGF20, GRTP1, IGFBP3, FGF9, HGF, NTRK2, LTBP2, CGRRF1, EPS15, EGF, FGF13

Column: NIHMS1828071-supplement-7.xlsx-Sex_steroid_related_new-gene
Caption: the zebra finch gene descriptions revealed substantial sets of related sex-biased and developmental DEGs (**Table S8**)
Genes (14): BCAR3, HSDL2, HSD17B4, PMEPA1, SRD5A2, HSD17B7, GPER1, AR, ESRRB, RERGL, AIG1, ESRRG, HSD17B12, SRD5A3

Column: NIHMS1828071-supplement-7.xlsx-Voltage-gated_channels-gene
Caption: the zebra finch gene descriptions revealed substantial sets of related sex-biased and developmental DEGs (**Table S8**)
Genes (53): KCNH1, KCNA1, KCNQ2, KCND2, CACNG3, HVCN1, KCNQ4, KCNV1, KCNE3, SCN2A, CACNA2D3, CACNA1G, CACNA1E, KCNS2, KCNC1, CACNA1D, SCN3B, CLCN7, SCN2B, CACNG4, KCNIP2, CACNA1C, KCNG1, KCNB2, KCNF1, KCNH5, KCNH4, CACNB3, KCNH7, CLCN6, KCNA2, KCNE4, KCNS3, KCNS1, KCNA6, KCNC4, CACNG5, KCNAB2, KCNG3, KCNIP1, KCNQ5, CACNA1H, CACNG2, KCNC2, KCNB1, KCNA5, CLCN3, KCNAB1, SCN4B, CACNA2D1, CACNA1I, CLCN2, KCNIP4
